Paper: PMC11587003
Source: Rummagene, which extracts columns of genes from supplementary tables. Genes are given as human symbols even where the study used another organism, and not in the table's order.

Column: epigenomes-08-00044.nxml-Table_1-Gene_Symbol
Genes (7): ZNF532 OGFRL1 MAGI2 ZNF544 ZNF709 AUTS2 CLGN

Column: epigenomes-08-00044.nxml-Table_2-Gene_Symbol
Genes (10): TNXB PCDHGA4 PRDM16 MAGI2 NKX6-2 COL11A2 PTPRN2 TP73 CELF4 THRB
